Source: Rummagene, which extracts columns of genes from supplementary tables. Genes are given as human symbols even where the study used another organism, and not in the table's order.

Genes (1263): KCNQ3 UTS2R F2RL2 DGKG CYTL1 DUSP26 PCDH20 SRSF12 GALR3 TNNI1 TP53AIP1 GABRG2 BARX1 TTC9B FRMPD4 CAMTA1 PKIA AFMID LIN28B CADM3 GNG3 DHCR7 PFKP ADCY1 PRKCZ FEZ1 CSMD1 CD99 TMEM14A DLG2 ID2 RPRM ID1 SNAP25 PTPRN2 ELAPOR2 MED12L INA SHROOM2 FGF12 SCN3B PPP2R2C LDHAL6A JAZF1 MDFIC TMEM273 FGF7 SLC22A31 XKR6 HS3ST3A1 DLGAP1 BPIFB4 PHF11 SELENBP1 RASL10B PRR29 TNIK MARK1 SACK1D MYB FAM234B SOX13 MACROH2A2 KLF8 XKR4 PEX5L TMEM151B TMEM132E CDH5 THBS3 TRIM55 PCSK9 SCGN KCNT1 JPH4 CPE SLC15A2 TMEM210 ADARB2 NECAB3 DTNA CD200 MAP7D2 CCDC92B SLC37A1 BSND IGFBP6 POMC ODAD3 ALLC CDO1 HMGCS1 ACTL6B DDIT4L KCNV1 ZBTB8B HOXB9 DCDC2C LTK DLX3 KCNJ11 GJB2 CTNND2 CHD5 GJD2 DOCK3 TCF7 CADM2 KCNJ5 SH3BGRL2 BMF SLC30A2 SLC2A14 SLC16A14 FABP7 GRTP1 NKX3-1 ABCD2 SUSD4 GALNT17 PODN CORO2A SLC5A7 IL11 TLCD3B ATP2B2 LCP1 INPP5J OAS3 MFSD2A CHST6 AVPR1B SLC45A1 SYT13 IGSF9B FAM13C DMTN CRACDL CXCR6 SYN1 GPR158 MPZL3 ARHGAP9 MMP10 PPP1R17 PTPRO IFIT3 NHLH2 SPTB SPTSSB GAD1 RAB3C NRN1 PCDHA5 MEI4 AASS GSTM2 FAM131C KCNJ3 ETV4 KCNJ6 SOX6 SNX10 PCYT1B RUNDC3A FAM163B ITGBL1 SLC10A1 KLC3 CDH3 PNCK KRT5 SMPD3 PBOV1 SBNO2 RNF157 NTRK3 RDH5 PHACTR1 CACNA1B TSPAN13 IRAG2 LRP5 PCDHAC2 SHANK3 IFI44 PCDHA10 SCHIP1 UCP2 CAPG CSDC2 BEX4 SLC7A2 H2AC14 MYCL ADAM22 LMX1A SPOCK2 C17orf107 TMEM178A SYT3 RERG SEPTIN5 MAPK8IP2 SERPINI1 NXPH4 STMN2 CILP2 HASPIN KIF3A UNC80 AIRE NPHS1 F12 CNTN5 ULBP2 FAM81A SFXN2 NEUROD6 ADA CREG2 MGAT3 KCNQ2 PRKAR2B EVPL LNX1 ZFR2 THSD4 CD300LB MRGPRE SDSL PIK3AP1 GRIN2B CYFIP2 CDC42BPG ENPP3 FRAT1 TTC39A LRFN5 CATSPERQ PCDHA6 TVP23A COL13A1 SLC16A8 PCDHAC1 NIPAL4 PABPC1L2B PKD2L1 NKAIN4 OSTN C12orf42 HEPHL1 CD48 LINGO2 FLT4 CRABP1 EXOC3L4 ARK2C GRM5 C1QTNF4 H2AC17 GBP1 FAXC CSRNP3 FBXO32 TSTD1 CDH12 SLC67A1 PENK COL6A5 OAS2 RNF128 GNG4 FGF13 RIC3 GRM4 EPHA8 CDH7 FAAH EIF4E3 HBEGF KCNJ8 SFRP2 CNKSR2 MMP27 HTR5A MMP7 PTPRN COL23A1 PIM1 MAST1 CFAP43 ID3 C2orf66 LCNL1 CASP12 SMIM41 TAGLN SPRN SLITRK4 MMP1 PLEKHG1 ADH1C KIF5A CFAP46 REN P2RY14 ASTN1 XIRP1 TUBB2A PDZD4 GPR3 ANXA1 WFDC13 KCNE4 UNC5C SERHL2 RAPGEF4 LY6E ARG2 NLGN3 CYP7B1 ITGB6 TP53TG5 MINAR1 IFIT1 TUBB4A TNC IQGAP2 LMO2 WNT7A MMP9 F2R GALNT16 B4GALNT1 YPEL1 GPR150 CDH18 CCND2 SMTNL2 SLC6A15 HIF3A C1R XKR7 EPB41L4B SLC8A3 EPHA3 MPP3 CCL28 PSG9 MGAT4C CGREF1 ABCG4 EEF1A2 CXCL12 SGCZ LRRC55 FMOD ARAP2 CACNB1 RIMS1 POU2AF1 GABRD LASP1NB SLAMF1 CCDC177 ST8SIA3 TSPEAR ARC BRINP3 ISOC1 NKAIN1 PCSK2 DEPP1 PDZK1 JAKMIP3 APLN DOK5 NOVA1 MGP RASGRP2 NCAN DCX SMIM10L2B NALF1 C12orf57 GSTM1 OAS1 PCDHA9 ZCCHC12 EPHA10 GPR142 TKTL1 INPPL1 ACER1 CIB2 CST1 VSTM2A HS3ST4 CYP26B1 PLPPR3 TENM2 DLK1 CACNG2 FAM241B SH3GL3 PIANP SLC2A12 SNCB ANKRD34B LINC02798 TEAD4 IL1RAPL1 JPH3 ZIC3 IL6 RIPK4 BCAN TENT5C SLC4A10 DHX58 INTS3 HAPLN1 NLGN4X NRG3 MKI67 ERBB4 BEX5 PCDHA13 SYP PLEKHH1 ENC1 UBE2QL1 NKAIN2 SLC41A2 DUSP6 N4BP3 KIF4A BACH2 HFE SCN2B CAMK2N2 ASPHD2 DKK1 LTF GPRIN3 SORCS3 RSAD2 GADD45B NPPA AFAP1L2 MT2A ST6GALNAC3 SLC17A8 DISP2 ENPP4 ICA1 NMNAT2 PLB1 SYNGR1 NALF2 HS6ST3 KCNA2 KSR2 NINJ1 MPZ PLEKHG4B DDI1 RBFOX3 PRPH KCNK12 NCR3LG1 MX1 CELSR2 SPAG6 CENPU PTGIS PCDHA1 MSC ARHGDIG EFEMP1 SHC3 DGKI TMEM266 GLS2 CEP20 ZNF185 EYS LRRC4C PITPNM3 FUT9 DUS4L-BCAP29 SEMA7A SLC4A3 FAM78B RNASE1 OBSCN EPHA7 PTPRC HEY2 SLC12A7 ZNF662 CAMSAP3 ITGA6 GDAP1L1 DAPP1 C17orf100 DAPK1 TGIF1 EPSTI1 AKAP6 IFI6 FOS FGFR4 GPR137C TMEM59L XKRX ISLR2 CXADR RHBDL3 GMIP LGSN ADGRL3 ESRRG DHRS3 SSTR1 DYNLT4 REEP1 CNTNAP2 DDX25 ATP1A2 SLC7A14 FAR2 CPZ FGF11 MYO1D ENPEP TRIM22 PKIB MID2 SNCG KCNK6 TBR1 F11R DDX60 SULT1A1 KIF21B SLC9A7 SLC16A9 PTGDS CLVS1 MEST TRIM71 STMN4 SLC4A8 ENO2 GALNT13 PNMA8B VANGL2 GABRR2 GABRA4 IFIT2 BEX2 SULT4A1 TLR3 UNC13A OLFM3 RET TAS1R1 SPTBN2 COCH MCF2L2 RETREG1 DHCR24 CD82 TUBA4A TMEM271 ISG15 EMX1 DAAM2 PRAM1 ERICH3 RAB11FIP4 DIRAS2 ACSL6 CPM SV2A SNTG1 CLVS2 DPP10 PLD5 ACSBG1 SPON1 SERPINF2 MAP3K13 MCF2L IQSEC3 CCDC184 GPR88 NOS3 RIMS2 SETD9 ELAVL2 PLSCR1 PIRT IGSF21 DGKB LRRC26 FAXDC2 PDK3 CCDC85A RAB39B LONRF2 IRF9 MTMR7 MAB21L4 CACNB4 DPYSL5 BCHE MAP3K9 SIAH3 SHISA7 GABRB3 ESAM CLU RAB11FIP3 ASS1 DSCAM METTL24 YPEL2 CARMIL2 SCN3A CPNE4 CACNG8 TMEM178B SLC6A1 PLAAT1 TEPSIN PKN3 TREH EPHB6 SGPP2 SDR42E1 KCNB2 RAP1GAP HSPB7 PDE9A TSHZ2 ADGRL1 SLITRK3 DIPK1B RGS8 SPMIP9 CHGB HERC5 CACNA1E USP18 KCNH5 CHRNE KCNA6 ESPN CHRM3 ADD2 CNTFR BEX1 ABLIM1 ZNF648 UNC13C SVOP SFRP4 HOOK1 RIMS4 HCN4 ADCY8 SLC1A4 ANTXRL DCHS2 OSR1 CD70 DUSP2 ATP1A3 EEF1AKMT4 SIGLEC15 PCDH1 APOLD1 CYP24A1 CPNE9 OXCT1 RALYL NPW CRYBA2 LHFPL4 GLRA2 SCG3 ACSS2 ANKRD18A FBXO2 MMD SCN4A FSTL5 APBA1 CACNA1A HS6ST2 EPB41L3 DAB1 SST TMEM229B H2BC17 CYGB SYT16 ADIRF FUT1 PHACTR3 ST8SIA1 CDKN1C PPM1K CYSLTR2 AREG UNC5D TMEM184A ADCYAP1 ACTA1 MT3 ISLR CRTAC1 TNFRSF10C KIFC2 ADGRB3 CKMT1B SV2B PAK3 NACAD STOX2 RTN1 PDGFD GPRIN2 SPTLC3 SPARCL1 SPIB KCNA4 CASP10 PNMA2 SHCBP1 CYBA RNF208 GABRA2 ABHD12B PERM1 GRIN1 KCNN2 INPP5F KLF2 IFITM1 AJUBA EPCAM UHRF1 SLC14A1 IL32 TCEAL2 EEIG2 GLRA3 FXYD1 USH1C TMEM45B LEAP2 PAPPA2 ADAM23 FAM184A KCNA7 HAPLN2 TENM1 PHYHIP GLYATL2 CALCB DDX24 SH2D3C CCSER1 EPDR1 ZIC1 PGAP4 IGLON5 SAMD12 FRRS1L AMER3 AQP1 CNTN4 CACNA2D2 TNFRSF13B CAMKV MYT1L CNTNAP5 PGM5 VGF MICALL2 ETV5 TNFRSF11A SYT4 MAFF PEG3 DBH SLC16A6 SEMA4D CFAP298-TCP10L CENPH PLCZ1 FER1L5 RNFT2 AK4 GNGT1 TLX1 LDLRAP1 NCAM2 TMEM151A MYADML2 FKBP1B PSCA NSG1 GRM7 XAF1 PAX1 CDK5R2 IRF4 MT1M NYAP2 PNPLA5 KLK1 CA10 KRT15 BTBD8 ZNF804B LBH SLC30A10 PHYHIPL ASRGL1 CRMP1 RSPO2 ONECUT2 SOX4 TMEM61 SCN2A SEMA3B TRPV1 RBFOX1 SORCS1 INSYN1 CLCNKB LRFN2 ARPP21 SH2D2A SEMA3D PDLIM4 LOC105374341 SLC35F4 COL15A1 DRD1 DCLK1 NEXMIF CDKN2D JAKMIP1 FNDC10 KCNK13 NPBWR1 IL16 TRIM67 MDK CLSTN3 EFHD1 SEMA4F ITGB2 RIMKLA TIMP4 KCND3 PCNX2 PNMA3 BST2 GREB1 NRXN1 EXD3 AKAP12 TCEAL5 SLC35F1 CDH10 GCH1 PDZD7 LRRN2 MYOM1 PPP1R14C FRY TRIM72 L1CAM PARP15 CSMD3 OASL TIMP3 IGFBP3 HHIPL2 PCDHA2 MMP24 LIMCH1 SCN7A CALHM1 TGM2 MDGA2 GPR19 VAMP5 BIRC7 VWA5B1 SLCO4C1 CNTN1 ARFGEF3 EHD3 PARVG SPOCK3 EGFLAM ZDHHC15 SYNGR3 ATCAY PI15 SPTA1 NUP210 GPC4 ST8SIA2 KLHL1 SYT8 PLAAT4 SLC35F2 KLHDC8A CCDC68 NAP1L5 LRRN4 FABP3 COL26A1 LRRC61 ATP2A1 SCN5A FGFR3 SOWAHB GNG8 HLA-C B3GALNT1 MATCAP2 PLXDC2 GPR85 GPM6A PDGFRL TMEM130 RUNDC3B PPP2R2B SCTR CENPF PTGS2 STON2 PRKAR1B CD22 NTNG2 COXFA4L2 ADAMTS18 SLC16A12 CDH24 RAB6B KCNJ15 DENND6B FAM3B MCAM SIGLEC16 IGFL2 SBSPON AGAP2 SLITRK1 LGR6 EPHA5 TG GABRA3 TMIGD2 PALM BNIP5 PTPN5 LRRC32 PTH1R KCTD7 SLITRK5 ITPKA SP110 CARMIL3 FAM110C IFI44L FBLL1 CKMT1A KCNA3 OTP IGSF3 TTBK1 PRRG3 SYT11 PCLO C4orf50 VAT1L IGFN1 ATP8A2 FREM2 NOL4 CNKSR1 RDH16 CPLX1 CDCA5 MAP3K21 PCDH15 SYT15 CACNA2D3 GOLGA7B PCDH10 RASGRF1 NUDT14 KCNC1 SRL FGF9 TNR ERC2 LGALSL MT1E TRPA1 CPEB3 FOXO1 PRAG1 PCDHA3 SLC12A5 NCCRP1 ABCC9 DNM3 JAKMIP2 PABPC1L2A PDE10A KCNC4 ACY3 NSG2 PLA2G4B NPPB OR2B6 LOC105371253 LRRN1 ADGRB1 FBXO41 PAQR5 MMP3 SOX9 TTC9 DQX1 NRSN1 RASSF1 CDKL2 CLCN4 WNT2 GLI2 NMBR MYO1H ARHGAP44 AMBN PRKN RGS6 TMEM145 PPFIA2 PIGZ CFAP418 PROKR2 MAGEE1 AFF3 GRID1 GPR6 SPSB2 NEFL PPP1R1A HMX3 NPY4R GPR27 STX1B APOC1 HPCAL1 DRAXIN SNAP91 AMER2 OR51E1 WNK2 BICDL1 CALB1 STPG1 SAMD9L STOML3 SHC4 GAP43 CYB561 ELAVL4 ZMAT4 CXCL11 PROM1 FBXO27 DIRAS1 SV2C KIAA0319 SPRY4 RNF144B XKR5 CACNG7 ZIC4 GRM8 KIF5C ASPHD1 GRIK5 CKAP2L UPB1 SCAMP5 KCNB1 UNC13D CRB1 SLITRK2 PTPRZ1 SHISA6 SLC1A2 ATP1B2 PIK3C2G LLGL2 AGBL4 TMOD2 PCDH17 RYR1 ANKRD16 TPD52 ATOH8 PAK5 FRG1 KCTD16 NMUR1 ANO5 NAP1L3 RASSF10 SCRT2 UGT3A1 MAGEL2 PSD4 FUCA1 ABCA13 CTNNA2 SAMD11 CXXC4 COL19A1 ZNF157 B4GALT6 CPA6 FSTL4 TSPAN7 ZSWIM5 PTPRH SPINK1 GABRA1 NRXN2 TEF ILDR2 PHF24 APOBEC3B KCNH7 GRIP1 RAB15 TOP2A PCDHA4 KHDRBS2 LGI3 IRAG1 MEDAG MX2 MPPED2 ADPRHL1 SKOR1 AKR1B15 ATP1B1 SHANK2 IGDCC3 ABLIM2 ST3GAL6 ERFE MXRA8 CEBPD GNAO1 CUX2 SYN3 UCHL1 TRIB3 SDK1 ZNF385C SORBS2 RRM2 MAP6 FBXW10B RAB42 NWD2 BAMBI LRRTM3 DLX5 TMEM196 CXCL13 SCIN CACNA1F RGS9 CELF5 GRIA2 GNB5 PDLIM3 HERC6 RRAGD ZNF728 TRIM74 SLC26A7 HECW1 GNAT3 VIP GABRR1 KRTAP10-11 TNNT2 MUSTN1 SYT5 SOX11 CYP46A1 SHMT1 SPTBN4 ADCYAP1R1 SLC18A1 TK1 RASGEF1C PMEL ANK3 ICAM5 SPINT2 HCN1 RIPOR2 LRRC7 ACHE LRFN1 FATE1 GARIN1B PCSK1N SCLY SLC46A1 EPHA6 RBP1 CMTM4 FEV FOXC2 COL4A1 TBC1D30 FER1L6 MACROD2 ZC3H12A LYPD1 POU6F2 NKAPL GABBR2 LMTK3 DPT CYRIA CADPS NRCAM DNAAF3 DTX4 CHL1 GPC3
Column: mmc3.xlsx-AMnp_day14_day7-The_list_of_differentially_expressed_genes_DEGs_identified_in_AMnp_group_between_day_14_and_day_7
Caption: 14, with 2,773 genes up-regulated and 1,648 genes down-regulated at day 14 (Figures 4A–4C; **Table S2**)  Table S2: The list of differentially expressed genes, related to Figure 4

Genes (1778): LRRTM3 EPPK1 MLXIPL FBXL22 CYSRT1 PTGIS KCNA3 GPR4 PHF11 MYMX LPAR4 SHANK3 RNFT2 MN1 GPRIN2 LGSN FAIM2 CCL2 RFX8 CEP15 PLPP7 NOG ADAMTS17 GGT1 NRXN3 ZNF804B SH3BGRL3 ZMAT4 LOC728743 GPR50 VSTM2B PTPN5 MSRA NEBL ZNF215 HHIP ASRGL1 CELF4 FNDC1 TSPEAR TYMS PERM1 SNTG1 HOXA4 GIMAP2 SLC12A7 GPM6A NUP210 ADAMTS5 MYOM1 VDR TRIL ELMO1 FBLN1 SMYD1 GABRA2 SAT1 BOC CRB1 SYT6 NOVA2 PDZD7 RIMKLA SUSD3 CLIC2 AGMO DOC2A STAB1 KCNH7 CCDC194 OLFML3 NMI IL22RA1 VWA5B1 ACTA1 SOCS7 TMEM151A MOV10 MLKL ABCB9 CD44 SLC10A1 HCN4 FBLN7 PRDM13 KIF19 FRY SPOCK3 FRMPD2 STARD5 IL1B ACTR3B GJD3 SPN CHRNA3 SCUBE1 PTHLH RAB3IP CRLF1 RAPGEF5 NRCAM VGF EFEMP2 CXADR TJP2 TTBK1 LRTM2 TMEM170B NTRK1 CSF1 NCALD HS6ST3 ANO5 HSD11B1 ST8SIA5 ALPK3 MTURN PIK3R5 GRIA2 NACAD HOXD1 ST6GALNAC3 HK2 FNDC11 MX1 PI15 MMP15 NAGS CRYBG1 SHISAL1 HRH3 CCN3 DHX58 RTBDN ASXL3 ARHGAP33 POU4F1 KCNQ5 YPEL4 LHX9 LRRC14B CCDC102A FBXO16 FERD3L PCDHB12 OAS3 SNAI1 NRP2 TLR3 PPP2R2C GRM2 GYPE GDAP1 NEUROD4 JAKMIP3 TRANK1 TNC IFI30 FN1 RPS6KL1 APOL3 CST1 CCDC154 MT-CYB ASS1 SLC30A10 SMCO4 CD200 FRZB LINGO4 PALM VWDE SARDH TMEM54 NAP1L3 TIMP3 CCDC3 B4GALT6 MOV10L1 ST8SIA4 ICAM1 ARHGEF4 IFIT2 ATP1A3 KCNH6 EPHA7 CYP1A1 MACROH2A2 GABRE KCNJ6 IGF1 PCDH17 TRABD2B CORO1A SLC6A6 CALB1 IFNL1 NDC80 KLHL35 NINJ1 DTNB GUCY1B1 H2BC3 PCDH7 SLC6A5 FAM107A FIGN ADGRL3 TNFAIP6 SP100 TNNT2 PLEKHA6 DLGAP3 DNAJC22 GPRIN3 NPHP4 KCNK13 IFI44L FAM78A PLEKHA4 CLIC3 PCDH15 SVIP PPM1K MUC1 B3GNT5 CACNA1H NET1 NEFH SLC22A31 TNFSF13B ATRNL1 GBP2 ITGB6 GRIN1 NUAK1 C1QA TRH SAMD9L FLT4 SLC35F1 NPPA STC2 TMCO4 ZAR1 DRGX ATRIP RAB6B ZFP36 MCOLN3 PRR35 CNIH2 KLK1 ADCYAP1 DCX HSD17B13 REM2 DEPP1 CDON RIPOR3 BACE2 UBE2C MMP19 PEG10 ANKRD18A ACVRL1 CX3CL1 GPR142 HCK TEX22 UNC5A RSAD2 OTP TRIM71 MT2A FCGRT SLC16A12 MAPK10 RGS9BP EYS CPXM2 PTGDR2 INSM2 LRATD1 MMP7 ADRA1B ERC2 MAP3K15 CELF3 CREG2 IFIT3 TMEM158 AGXT KCNH1 CUX2 SHC2 IGFBP6 DAB2 NCCRP1 CBLN1 ANK2 KLF4 FREM2 SLITRK5 ATP10A CCND2 CAMK2B SYN1 GALNT13 GPR137C RHEBL1 LANCL3 SERPIND1 PPP1R9A CAMK2N2 APOBEC3G KLHDC8A BRICD5 TMEM121B ETNK2 TFAP2B RAB39A L1TD1 EPHA5 SPMIP3 SAMD12 DGKB ZNF517 KCNQ2 RIMS1 SLCO4C1 SPON1 PKIA CYP2A7 SLC34A2 CEP152 FGF9 CHRDL1 SCRT2 FOXQ1 ARSF FILIP1 PSME1 VAV3 CACNA1I CREG1 BTN3A1 ISG20 SEMA6C PCDHA4 PRKN SLC15A3 TNFRSF21 SRMS CAPG MNX1 SLC34A3 PLAAT4 PRRX2 RRAGD CNGB1 FGFR4 SULT1A1 ITGA2 SLC16A6 PKDCC KLHL13 PODN SLC1A6 KIF12 PCDHA3 CAMK4 ST6GAL2 ROBO2 ST18 TH APCDD1L PCYT1B FBLN5 ACAN PTH2R CHRNA4 NPW BRINP2 KCNK3 LRP1B KCNC1 H1-5 CLDN23 PCDHA7 ALK LDB3 EFNA5 ALPK1 BEX1 CPM FSTL4 PLA2G4C XG PCK2 CRISPLD1 MMP3 EBI3 STAT2 CARMIL2 MFGE8 SLC6A1 HRH1 RNF152 S100A6 LHX6 PCGF5 TNFSF10 CNTN1 ITGA2B SMAD3 NAP1L5 MGAT4C STING1 CALY CA12 SH3GL3 XPNPEP2 CBX8 KNDC1 KIF5C APC2 HCN1 PRSS22 ADAMTSL2 GABRB2 GNG4 SH2D5 RASL11A BTBD8 RASSF9 KCNN1 GDF9 SYT16 KCNQ4 GRIA1 CRMP1 ERBB3 ASTN1 CMKLR1 NCF2 MSX1 HOXB9 EFHD2 HSD3B7 MAL CAND2 ABCC3 PDPN PCK1 LRRN1 ELAVL2 NSF MUC19 KCNA2 NCAPH SORCS1 PCOLCE SLITRK6 MFNG TNFAIP2 TMEM151B CMYA5 HOOK1 CPEB3 WNK2 OSGIN1 PAX9 ZNFX1 FRMPD3 DCT PLCG2 PCDHB8 SEMA4B XK PALD1 CCIN IL11 FSTL5 CDC42BPG RARB PRELP TMEM154 TPSG1 RBM43 PCSK2 CCSER1 VWA5B2 IKBKE LIN28B TTC38 ADGRD1 SPARCL1 FXYD1 CYFIP2 OLFM3 ATPSCKMT RARRES2 ZNF114 DISP2 DDIT4 RAB43 CASP7 VIP GATM EMP1 ICA1 ANGPTL1 SOD3 SIX3 PAK5 PACRG RNF150 NFKBIA SPHK1 NOPCHAP1 CELSR2 TP73 H3C8 ATP1A2 SHFL PTPRQ PGA5 BMP2 HSPG2 DKK3 NMNAT2 EXTL1 RAPGEF4 CPZ SH2D4A PPP1R17 GRIP2 KCNK10 CXCL12 TMEM92 SP140L NPNT PHOX2B TRPM8 CLEC4E COL26A1 PTPRB HS6ST2 CATSPERG ISL1 NTRK2 RNF213 GARNL3 CP SLC51B BRINP1 LGR5 FOXA2 GRAMD1C APLN LAP3 NAGLU WFDC1 ASCL2 NYAP2 PTPRN2 DDC SLC17A7 COL19A1 MR1 CTNNA2 GMPR RUFY4 TRIM56 CMTR1 MATN2 CRYL1 SCML2 IFI35 ZNF57 TRIM21 TAFA2 KCTD16 SLC4A10 ATAD3C A2M SERTAD1 ARHGDIG ATG9B IL6ST ARK2C IL17RC PNPT1 KLHL41 DOCK5 PLD4 GNAZ NR1I3 OASL ANOS1 FBXO32 ARFGEF3 TMEM132B C2orf15 UTS2R MYO18A HAND2 CDC7 PTPRO RALYL TMT1B PKD2L1 MCHR1 APOC1 APOL1 HELZ2 TSHR PODXL WDR97 NUDT14 C1QL1 SLC2A5 SMPD3 SLC30A2 OAS1 TBX21 ADRB1 SEPTIN3 COBL SPOCK2 GPR85 GPR183 RNF149 FGF17 CELF5 CDH10 ADAR PBK NTSR1 MYD88 EDNRB C4orf50 H3-7 RUNDC3A IFI16 ADAMTS6 KRT19 FEZF2 CCR1 RBCK1 PSMB10 MTMR11 ENPP4 TRIM72 STRIT1 ANXA1 LTK CAV3 BICDL2 PSCA TBX4 TMEFF2 ADCY1 NPY4R TAS1R1 CTNND2 TRIM67 RIMS2 PEG3 IFIT1 C2CD4C RTP4 HIVEP3 MUC5B PPFIA2 LAMP5 GYPC EPHX3 PCDHA10 SLITRK1 GRIA4 SRGN ANXA10 SH2D3C SAMD11 LTBP3 PDZD4 TMEM178A BCL11A STMN2 REN F12 ZNF727 TMEM26 C19orf67 CNN1 ARPP21 SP7 JSRP1 CASP4 P2RY1 HOXC13 SGSM1 IFITM2 CLUL1 HRK CCDC177 ZBP1 PLP1 SLC16A14 SYT7 F2RL1 SOX1 PDE9A PKN3 SLIT1 SEMA3B KLRD1 PARP12 PAG1 TMEM132E EPHA3 TRPM3 BST1 TACR1 ID1 MGARP DOK6 NAALADL1 IRAK2 CPA4 CABP7 OR52B6 TNFAIP3 NAP1L4 TBX10 EPHB6 SERPING1 IRAG2 AXL FAM184A THSD4 CLDN1 DTX3L IL4R NSG2 TAPBPL PRSS56 KALRN EYA1 SAMHD1 CLEC2B FA2H BRSK2 PGF TMEM163 ST6GAL1 PDGFA SBSN PKP3 SP110 AFF3 PCDHA13 TNNI3 GNG13 PLXDC2 ODAD2 ZSWIM5 SPTBN2 GPR63 CERCAM HAP1 IFITM3 PAIP2B PSME2 HSPB3 TAFA5 UNC13C FGD4 PRKCG ELAVL3 MT-ND2 RNF157 NEUROD1 EMX1 SLAIN1 PPP1R1C NOL4 TRPA1 VWC2L STAT1 SEMA7A NR0B2 HEPH SPATA20 UBA7 SLC5A7 GNAO1 SBK1 UGT3A1 ACSL5 IGFN1 ABCB1 RIGI H2BC10 ISM1 TMEM200B LRATD2 FAT3 DUSP26 APOBEC3F CROCC2 SERINC2 CACNA1E CPLX2 KLK12 AOX1 PATL2 SULT4A1 ZSCAN1 CKMT1B RNF128 AJUBA MAP3K9 PCDHA9 KIF5A CHRNA5 UCHL1 SFRP2 DBH GPR158 AMBN ADGRB1 NRXN2 ASPNAT PCDHA8 USH1C ADAP1 RIPPLY2 TCAF2 CDK5R2 TYMP TPD52 PSD STOML3 SACK1D PAK3 RHBDF2 IL7R SYT4 JPH2 MYO1D ZPLD1 PKP1 FRK NLRC5 PIM1 FOXG1 ATP6V1C2 SOX6 IL12A NUPR1 MYCN MELTF CNTNAP2 BNIP5 HES2 PLTP PPP1R1A OAS2 GRIP1 SP140 JAG2 TICAM1 CLVS2 SHISA5 CLEC3B SRPK3 HK3 ADM5 CLCN4 EPCAM DDX60 ANKRD45 DPP10 LRIT1 PARP14 PPP3R2 CGAS ALPL CDH13 GCNT3 GTF2H2 CXCR4 ANGPTL4 IL1A KCNK9 DHRS2 IRX3 FBXO27 SV2C ANGPTL2 CMPK2 HEY2 SH2D2A MAGEL2 NECAB2 MAP2 CELSR3 MPPED2 SHISA2 CNKSR1 ZNF878 NPTX1 PRKAR2B CRACD AGAP2 SPOCD1 SOX7 RALGPS1 ITPR3 PDK3 GUCY1A1 CIMAP1B STRBP ZIC1 GUCY1A2 PIEZO1 RASGEF1C ADARB2 CAMK2A SLCO1C1 LRRC15 ADAM22 MGP CADM3 ADAMTS18 BMAL2 PRRG3 ADM PCLO KCNQ1 ACE UBQLN3 FJX1 CALHM6 EFHD1 GBP3 MT1F BCAT2 ART5 STX1A MAFA SHROOM2 PIRT IRF9 ARHGEF16 NPTXR RBP1 BMP5 CXXC4 POU4F2 PNCK CNTFR JADE2 BTN3A2 PECAM1 TMEM61 LY6K HTR1F RSPO3 ADAMTS15 TENM1 MAPK11 SNED1 DLX3 BAMBI OLFML2A AMER3 HCN2 LYPD3 ERBB4 ADGRB3 NKAIN2 SLC2A9 PLEKHF1 VCAM1 MPP7 DNAAF3 SEMA3G ARTN NEXMIF PCDH10 TSHZ2 TIAM1 PCDH8 PCBP3 PTGFR FGF13 FES KCNB2 SIRPA CDX1 TBC1D30 LCNL1 NT5DC2 IL4I1 TMEM80 IRX4 ZYX NRSN1 NHERF2 SHISA7 PAQR5 PLCH2 SLIT3 ELN SLC4A8 IGSF3 ZNF385B LTBP2 PFKP RNASE1 PCDH1 VWA2 FGF7 ELAPOR2 BID SCAMP5 RNASE4 CBLN2 P2RY6 RASGEF1B ECEL1 TNFRSF1B CNTN2 NT5E XIRP1 TBR1 GBP4 NR1D1 FN3K HTR1B INA MDGA1 PLCH1 MYOC POU3F1 CDHR1 LARGE2 MMP2 SRRM4 SLC10A4 GJD2 NKX6-1 FEV SLC17A8 PRLR MAP4K2 TRIM22 SPOCK1 EML5 CDS1 CARD14 ONECUT2 CXCL8 ESRRG HSPA4L POU3F2 MARCHF11 XKR7 COL4A1 MEOX2 SRGAP2B CD226 DNAJC12 PDCD1LG2 TMEM171 ALPK2 PROM1 ID4 NAAA IL17REL PAX1 TRIM5 OXTR SLC24A2 CACNG4 SHISA4 APOBEC3D SYT1 IGFBPL1 BEX2 CCL8 CA9 NDST4 DPYSL5 GATA2 ACTC1 CETP SIX2 ALDH4A1 IRF1 ST8SIA1 SERTM1 CDH7 RBFOX1 MAPK4 CAVIN3 LMO1 APLP1 FABP12 SCGB2B2 S100A4 RAB3A SPEG CTXND1 ARRDC2 ACKR3 NETO1 FBLL1 DRAXIN SORBS2 SAMD10 SYT11 PPM1E XAF1 ZNF469 PLPP2 KCNH2 SRRM3 GPR146 CLU APOBEC4 FXYD5 BSN EIF2AK2 SYTL3 IFI6 TENT5C ANK1 PTF1A EBF3 PCDHA2 HPCAL1 RBM44 TMEM239 ID2 PCSK1N SEC11C SPR KCNH5 B4GALNT1 UNC93B1 BEST3 FCHO1 IGSF8 TOX3 RASGRP3 SPTBN4 DDN RTN4RL2 ST8SIA3 DLC1 ADGRA1 SLC25A28 LGALS1 TMEM62 HR PCDHA5 BST2 TMOD4 C1S RYR1 ABCD2 RAB3C NETO2 TCP11L2 SKOR1 SYNGR3 KBTBD8 CDH5 DES AVPI1 FAM53A MMP27 NLGN4X TLDC2 SFRP4 SOD2 SPSB1 ZIC4 CYP2W1 PCDH19 HDAC5 AMER2 MELK WARS1 MX2 XKR4 ISLR2 EPSTI1 CLDN18 SCN3B SERPINE1 IL6 CNMD HIF3A SEMA6D ITGA6 RGS8 CLEC11A SECTM1 UNC5D BBC3 DPEP2 DLX6 NRG1 ADGRV1 GREM1 DHH FAXC PPP1R13L LINGO2 CACNA1B CXCL16 FABP4 NDRG1 TRADD BRCA2 DSC3 DEF6 IFITM1 IRF7 ELAVL4 IL15RA NELL2 FOSL1 TMSB15A IGFBP4 FBXO39 EVX1 MYO5C HSPA12A C1QTNF1 SEZ6 UNC45B DKK1 TMEM266 GRB7 PRKD2 CFAP418 USP18 MFAP4 KAZN QPCT PPL LRRC26 SYT9 PRKCQ ABCC9 LMOD3 FABP5 SLAMF1 SSC5D GRID1 TRPC3 FGF18 KRTCAP3 LINGO3 HAPLN3 FBXO24 PTGES HEPACAM2 ENO4 NRXN1 FAM171A2 CATSPERQ FLNC CASKIN1 CENPV FNDC9 IFIH1 HAAO PCDHAC1 OSTN AGTRAP ADAMTS9 MAP3K8 MAPK8IP2 OAF ZCCHC12 BDKRB1 MTMR7 ACSF2 KCNN2 LHX8 ISM2 C6orf132 HERC5 FAM209B OR51E2 CHI3L2 GLRA2 XKR8 CCDC88B UNC13A SRL PGA4 RGS7 KRT15 CILP CDKN1A AFAP1L2 JAK3 NRG4 GABRB3 SH3BGRL2 CADM2 MCF2L2 STEAP3 NKX3-2 TMEM178B FABP7 DDX60L LRRC7 INHBE DLG2 CHODL MAP7D2 KCNE1 SNAP25 ZIC2 LGI3 SPSB4 CERS1 ITM2C GPR61 KIF21B TLX3 DNER CADPS PURG ETV7 MSI1 LRRC32 ENPEP TDRD7 RSPO1 IL1RN HOXD12 LRRC55 C1R PARM1 NTRK3 BTN3A3 ESRRB REEP1 ST8SIA2 NELL1 BSND CDK15 OTX1 PIP5K1B NCAM1 DACH1 TNFRSF11A SYT17 PI4K2B SCUBE2 BICDL1 CPE KRT5 RSPO2 IRF4 HAPLN1 TRIM25 RAB7B TRIM29 LRRTM2 SLC9A7 RASD2 GBP1 SCRT1 CFAP61 DNAJC6 MYH3 SOCS3 MOB3C OSR1 HGF ANKRD34B ELOVL6 CLMB CDH3 CXCL14 GDF5 COXFA4L3 ZNF385C RERG TAGLN3 SLC18A1 PGAM1 PRR36 SLC1A2 EXOC3L4 CNKSR2 TNFRSF10D OTX2 ATOH8 DGKI RECQL4 TMEM238 LOXL4 TRDN PHLDA3 HS3ST5 CEBPD TMEM271 TRIM14 GARIN5A GRID2IP CRYAB CREB3L1 PEX5L SLC15A2 ADAMTSL5 LGR6 PARP9 KCNH8 SPP1 SLFN12 CNP FAM163A L1CAM PML PANX2 FAM163B CAVIN1 ZNF208 MXRA8 RTN1 DMRTA2 AMOTL2 MAFF PRKCZ PTPN6 ACTA2 SYT5 GJB2 UBE2L6 LGALS3 PTX3 CDK5R1 KSR2 STX1B CCNP ISG15 EBF2 ADCYAP1R1 INSYN2B SMAD6 ILDR2 CCDC88C PNPLA5 AK4 JAKMIP2 LRRN2 ESPN CRABP1 CCR4 CST2 SQOR PRR5L SLC45A1 PDLIM4 TCN1 PLCXD2 BGN CD58 PRLHR MYCL SYTL2 ASPDH FBXO17 HERC6 KIF21A ERAP2 MDK CHST6 FUT7 B3GALT2 FBLN2 MAST1 HIC1 LRRC8B G0S2 OSMR F10 GRIK3 PREX2 CDCP1 STMN4 TNFRSF12A CLDN10 ST6GALNAC5 SERTM2 THEMIS2 CD274 RIMBP2 CSF3 C2CD4A AGT SPON2 CTSS KCND2 GRIK5 KIAA0040 SORCS2 ANKRD13B EDIL3 EFR3B INPP5J KCNJ8 ATP13A4 VAMP5 ZC3HAV1 SRSF8 VASH1 GLIS3 ARSI HOXC12 ADD2 CPLX1 EPHB2 FZD7 CRYM RTN2 B2M RAB11FIP4 COL21A1 LRRN3 TCIM PLD5 DACH2 NKAIN4 TSPO UBQLNL DDX53 SMTNL1 FZD1 PSD4 PIF1 COL13A1 VILL MYO7A CEMIP ZFHX2 NEFL RAX2 C1RL SOHLH2 CDHR3 ADCY8 BDKRB2 OGFR TMEM74 MASP1 PDZRN4 ENOX2 TRPC6 LRRTM1 PARP15 ACTL6B PYGL NALF2 KCNT2 JPH4 MMP10 VANGL2 SYT15 FGF10 EML6 GGTA1 SPTLC3 ACSBG1 PLSCR1 SNX33 RIMS4 OTUD7A CHRNB4 C3AR1 CTSF MT3 PCDH9 ATCAY PHYHIP EPB41L4A RNF224 CAMSAP3 DAAM2 LAYN PBXIP1 TNFRSF13B SEL1L3 SHANK2 SLC7A14 EPHA6 ZNF385D RASIP1 GNGT1 CSMD3 FIBCD1 APOL6 KIAA1755 NEUROD6 SFRP1 NOD2 PNMA2 APOBEC2 MANEAL GAP43 FAM3B EFNB2 TGFB2 IGSF9B SGPP2 COCH STON2 CCR7 ABLIM1 MCF2L LONRF2 SLC6A15 PODXL2 CTSZ STXBP5L POU4F3 LGALS9 KRT17 EMID1 COLEC12 GRIN3A PHYHIPL DEGS2 BHLHA15 TMEM140 ZNF728 IFIT5 CD7 WNT2 RELB MATCAP2 SYNC FBXL8 MCTP1 CARMIL3 PARP10 SYNDIG1 GRM5 FAM111A LUZP2 SPINT2 MTCL3 TBC1D21 SERPINB2 KCNT1 PLCXD3 TLCD3B DMKN EEF1A2 HLA-A OXCT1 ADAM11 PYCARD MAPK13 SELENBP1 NCAN TRIM38 LEFTY1 IL13RA1 SYNPO2L MXRA5 ASPN ANKRD35 CD68 PARD6B MCOLN2 GYG2 NFKBIZ NPAS4 CTXN1 SV2B CD151 SMIM45 CFTR THBS2 CXCL10 CMTM4 BAIAP3 TENM3 PTCHD4 MECOM KCNC3 ACOT11 SYP NEURL1 SHISA9 LRRC4C S100A16 B4GALNT4 FHIP1A CHAT MTHFS SAMD9 BATF2 KAZALD1 GLDN MAP1B KCNH3 GPER1 ITGA1 SLC22A4 PTPRD VSIG10L RHBDF1 PHF21B FBXO6 SCGN TMEM145 SOX13 MANSC1 FAM110C NNMT MALL FER1L6 CASP1 DCLK1 PSG5 ANK3 DDIT3 APOL2 TMEM130 ZNF608 IQSEC3 SVOP TRPM6 CLMP PTCRA VSTM2L SLC19A1 SCG3 SDC4 GRM4 UNC80 OGDHL PAX2 ZNF540 PTPRZ1 CCDC184 BSPRY MAPK8IP1 RAB39B TK1 AGAP1 SCN3A SLC16A3 ABCC8 CIT CSRNP3 ABCA10 GREB1 AEN IFI44 PPP2R2B AKAP6 LRRC4B
Column: mmc3.xlsx-Anp_day7_day3-The_list_of_differentially_expressed_genes_DEGs_identified_in_Anp_group_between_day_7_and_day_3
Caption: 14, with 2,773 genes up-regulated and 1,648 genes down-regulated at day 14 (Figures 4A–4C; **Table S2**)  Table S2: The list of differentially expressed genes, related to Figure 4

Genes (1277): CKMT1B FUT9 NHLRC4 CYP26B1 SNTG1 SYNGR3 GNAT3 TRDN COL26A1 MYO18B TMEM108 MAP6 RIMS1 L1TD1 SYT3 MMP24 TSPEAR ANKRD63 ITGA3 CHST6 ISOC1 DPT SORBS2 FGF10 LRFN2 SLC2A12 CCL28 ERICH3 RASSF10 NKAIN2 AFMID TSHZ2 CLGN KCNK12 SLC41A2 GJB2 CLU SLC22A5 CDKL2 CYSRT1 PSG9 JPH3 TSTD1 PRRG3 NLGN3 TP53AIP1 HSPB7 ALDH5A1 ADCYAP1R1 DAPP1 SRSF12 SSTR2 LRRC32 CHRNA4 ICAM2 HIF3A PNMA8B ABCG4 CALCB LBH ZBTB8B PTPRO SFRP2 PCDHA3 ODAD1 SCN3A ADM2 DGKI NALF1 MT1E FGF9 USH1C LRRC55 GPR150 GNG4 RAPGEF4 MPP7 GRIP2 RET TBX10 LMX1A SST CDK1 DHRS3 NTSR1 GRM4 UNC5D DOCK3 DUSP26 RSPO2 GPR37L1 DHRS2 PCDHA1 POMC NUF2 FUCA1 MGP BICDL2 CACNA1G BEX4 MCF2L SPARCL1 UCHL1 AKAP12 CGN TREH SEPTIN5 LIMK2 BMP7 PCLO SPAG17 EPB41L3 MEGF6 SEMA3D SPINT2 KCNJ3 FEZ1 FBXO39 IKZF3 SLC8A3 SCGN KNL1 POU3F1 KRTAP10-2 LIMCH1 CIB2 RNASE1 PNPLA1 PEG3 GALNTL6 JAKMIP2 SLC34A2 CDC42BPG CFTR RASGEF1A PIANP OSBPL10 HAAO S100A3 PPP2R2C PICK1 ANKFN1 OR51E1 RYR1 CARMIL2 PRKCQ FOXO1 ATCAY CXCL2 ISG15 C4orf54 UNC13C TMEM151B CLMN OBSCN VSIG10L2 ZNF763 CARMIL3 GBP4 HOXB9 TLCD3B N4BP3 C3 PNCK IRAG2 KCNK7 GABRD PAK5 ACP5 ADAM23 LONRF2 SH3TC2 TMEM184A KCNA6 MAP7D2 RUNDC3B PPP1R17 NCCRP1 ADCY1 WFDC1 VWA5B2 CAMSAP3 TEKT2 GABBR2 ZSWIM5 DUSP2 SLC16A12 AJUBA CD48 FNDC10 CD38 MMP21 CFAP221 LCN12 FCRL6 KCNB1 MOV10L1 SPOCK2 SIAH3 MACROD2 DHCR24 MAST1 TMEM132C BCL2L10 JAK3 ADAM19 EFR3B OAS3 LY6K GABRA4 LHFPL4 GAP43 PPFIA2 CNTNAP2 GABRG2 PHYHIPL SRPK3 SHC4 PKIA SLC16A8 GPR27 SPOCK3 CADM3 WNT2 MIOX KCNJ4 OVCH1 IFIT1 PLEKHG1 CHI3L2 MDK NLGN4X KLRB1 COL6A5 RASGRP3 MYO16 ADD2 DIPK1B SHISA6 ERBB4 PCDH17 CFAP65 DLX3 NMNAT2 SERPINI1 AASS IZUMO4 ZNF662 XKR4 KCNJ2 PRKCZ CHL1 RASGEF1C CATSPERG NRSN1 FSTL5 MED12L SLITRK4 TTC9B SLITRK3 PGR JPH2 UBE2QL1 ACTL6B RGS8 PHF24 ZNF728 INPP5F ARHGAP15 PABPC1L2A CPA5 RNF128 LNX1 LEP ST8SIA3 MPP4 EPHB2 SUSD4 LYPD1 CNTFR UNC80 SGPP2 CXCL14 MAGED4 PPP1R14C OVCA2 HHIPL2 HEPHL1 MUSTN1 TGM3 TMEM132E ARHGDIG TFAP2B CYFIP2 EPHB6 CCNA1 SLC18A1 CACNA2D2 GOLT1A ABCB4 BCAS1 TRPC6 MAOA TRIM55 ADCY8 RNF157 PTPRN2 PCP4 ZFR2 TDRD9 MMP3 NSG2 MAP3K9 PIWIL2 SLC16A14 CA10 TTBK1 KCTD16 CD200 PRPH CAMKV HIP1R SHROOM2 PRSS8 NOVA2 CNTN1 CCR4 CACNA1E IQGAP3 HMX3 EEF1AKMT4 RIPPLY2 AMER2 SCTR TMEM63C KCNIP2 RAB39B CCDC68 TRPM5 PNMA3 TMEM145 SPTB SLC7A2 FOSB EPDR1 CHRNE EPHA3 ASPN CLVS2 EGR2 GALNT16 CYP2W1 GASK1A GRIK5 AGBL4 MUC5B TMEM176B CYTL1 BCAN SHC3 CTCFL TMEM178A MAP3K21 GPR19 ACHE C17orf107 TPD52 SLC23A2 ENPP4 HOXB5 LRRC3 CRB1 BST2 ABCD2 LOC100996598 INHBE CNTN4 CXCL13 RND2 CADM2 AGAP2 BRICD5 KCND3 TSPAN15 SHISAL1 NALF2 DDI1 RNF144B RGS5 COL13A1 MYOZ2 RGR ARPP21 FMOD MPZ GTSE1 SPATA46 NTNG2 CIROZ VXN MYL11 CACNA1D TBXAS1 CXADR PLPPR3 PHACTR3 NSG1 KCNJ6 BARX1 NEB PLEKHH1 ZAP70 GHR FAM234B ITGB6 TTC39A ABLIM2 NRG2 ZNF117 GMPR ERFE MCAM CTNND2 F11R CHRNA5 DUSP19 ATP2B2 DNM3 SLC46A1 SV2C FUT1 IGDCC3 MFAP5 NEFL TNNT2 IGLON5 DCLK1 FAM241B KRT16 ANK3 LGALSL UBE2C CATSPERQ PCDHAC1 ANKRD24 CDHR1 CXCL8 SBSPON SHANK2 HASPIN FGF11 SERP2 SOX8 FGF13 SYP GRIK4 SPTBN2 KCNV1 CD8A SPON1 OAS1 ICA1 CACNA2D3 PCDH20 FSTL4 FBLL1 MEST RYR2 OSTN KLF2 GRIN1 NTRK3 TENM1 OPCML SLC30A2 TENM2 P2RY2 NPW HCN4 NRN1 SRGAP3 TMEM171 PLXDC2 RIPK3 ESRRG ITPRIP CALHM1 CSRNP3 DRAXIN DOK3 OLFM3 TP53TG5 ICAM1 SLC35F2 SSTR1 TUBA4A ALPK3 ID3 BEX2 CDH5 RGS9 PLD4 SMIM10L2B ZMAT4 SLC35F1 RGS11 MX1 LHX3 SSTR5 ZNF704 SLC7A14 CNTN6 ANKRD34B TSPAN7 IRS4 GPR50 GPR3 C12orf42 PRKN FGFR3 SLC15A3 IL1RAPL1 FAM163B MSC HSD11B1 DOK5 SMTNL2 C3AR1 VGF NR0B2 KIF12 PDE9A PCSK1N COLEC11 TPH1 MEI4 CNGB1 RTEL1 PCSK9 RDH16 B3GAT1 SORL1 YPEL1 RBFOX1 REEP1 NDRG1 IL12RB2 NECAB3 IL22RA1 FGF12 PTPRH CAMK2N2 MAGEE1 MUC19 PANX2 ADAMTS9 PTGS2 FAM184A FAAH2 GDF15 STOX2 CORO1A CRTAC1 CDO1 XKRX TSPAN13 TSPAN10 SCHIP1 SLC4A8 DDX25 SOCS1 NHERF1 IGFN1 GLI3 UNC13A ST8SIA2 PRELP NAP1L3 ANXA1 PPP1R1A TRIM67 CKAP2L INA TKTL1 SOX11 SNPH GABRA3 CARD14 GABRB1 FAM81A SCNN1B MYL3 GRM2 CIMIP7 KCNB2 CCDC116 TIMP1 IL11 GPRIN3 CRB2 POLQ B4GALT6 CEP55 PIRT NRXN2 SLITRK5 CD300LB ADORA2A PROM1 HS6ST3 NEK2 C4orf50 STX1B USP2 CLCN1 ATP1A3 SOWAHB KLHL41 PCDH15 SPTA1 GNG8 CENPF PRKAA2 CCND2 TBC1D30 TMEM151A FITM1 ITGB2 KCNA2 PABPC1L2B PATL2 CPLX1 KHDRBS2 SNCB PTTG1 SGSM1 FES TMEM273 LRRTM1 FHIT MMP1 IFI6 TPD52L1 TAGLN DIRAS2 ADAP1 GPC3 MRGPRE GRIK3 PDZD4 KRTAP10-11 TXNDC16 COLEC12 ASPHD1 TCEAL2 XPNPEP2 PCDH1 RCAN2 NRXN1 CSDC2 MAP3K19 SNAP91 BEX1 GABRA2 LRMDA FNDC4 SULT4A1 ARFGEF3 NEUROD6 LDHAL6A ASGR2 MFAP3L GNRH2 ZP3 RASL10B DSC2 SLAMF1 ARG2 LRRN2 ASRGL1 SULT1C4 REN MTUS2 NCAN PRKG2 SIX3 CLIC2 SORCS1 LY6E FRRS1L CDH12 TMEM59L EHD3 COXFA4L2 VAT1L MKI67 CHRM3 CALB1 LRRC74A DNAJB5 FLT1 PNPLA7 TNC CBX4 ZNF860 PALM IL16 SYNGR1 SYT13 ST6GALNAC3 GJB6 PDZD7 S100A2 STX11 KCNK9 SV2A CYSLTR2 OLFML1 SLC12A8 ITGA6 TEAD4 PERM1 HEPH SPIB DPP10 CAMTA1 WNK2 FBXO41 GLT8D2 ZNF750 KLK1 SOX18 LINGO2 ACY3 TRIM72 GBP1 ASTN1 OGN SHISA7 GPR85 PLAAT3 KRT31 CPE FRY OGDHL NEXN LGR5 ADAMTSL1 SPTBN4 RTN1 SLCO4C1 UGT3A1 PTH1R COL9A2 RASL11A VSTM2B DSC3 RETREG1 ENPEP NXPH4 ABCG2 CCR1 PLA2G4A GALNT17 RAB3C HEY2 TIMP3 AFF3 GDAP1L1 ADAM28 LMO2 CXXC4 TMEM176A F2RL1 CNTN5 SLC1A2 OASL NDRG4 SMPD3 GNAO1 LRRC61 RARB EGFLAM PHOX2A TMEM130 CDKN1A KRTAP12-1 RAMP2 SVOP APCDD1L LLGL2 PCDHA2 PCDHAC2 FBLN2 PLA2G3 TCEAL5 NEXMIF ATP6V0A4 SEMA5B ADAMTS16 KCNJ5 DENND6B AREG PRRT1B RUNDC3A ILDR2 FATE1 CDKN2D RAB6B PDLIM4 XG DRC5 CSMD1 IGSF21 BRINP3 SH2D3C PDGFRL TLX1 SLC39A8 MKRN3 KLHL1 MYOM1 RIC3 IGSF10 PPL APLN MPP3 SCN3B IGSF3 MAGEL2 BCHE SLC30A10 FBXO32 SLC17A8 MPZL3 ADGRL3 XAF1 PRR15 KCNA3 RIMS4 TTC9 DCHS2 SCN7A ARHGAP9 MISP3 SLC37A1 STMN2 ERC2 PITPNM2 CHGA POU2AF1 SPAG6 RAB42 ESPN CYRIA HPX PTGDS GLRA2 ITGB3 TMEM278 FLT4 RAD21L1 ARHGAP26 NCAM2 COL21A1 ATP9A CCDC150 CCER2 ADPRHL1 NOS1AP PNPLA5 ACTN3 ATP2A1 ANKDD1B VIP CYP46A1 TRIM71 CPNE5 NTNG1 KCNH5 DNAJB13 BTBD8 TREM2 ERBB3 HAPLN1 RNASE4 DSCAM EMILIN3 DPYSL5 BIRC7 KIF21B SLC6A15 ENTPD3 SCIN CDCA7 CILP PRKCG HGFAC RERG DDX43 EXOC3L4 RAB15 NPPB ADH1C SLC8A1 COL6A6 TRIL PLAU SPTSSB NFAM1 OTX2 SASH3 DGKB TIAM1 GNG3 OXT TOP2A CLVS1 OTOF ENO2 AQP1 PABPC1L MMP27 FSTL3 MERTK TUBA8 PCDH10 B3GNT4 KCNQ2 CGREF1 CNR1 MT3 HMCN1 GPR88 BACH2 AKAP6 GRM5 FIGNL2 CCSER1 ARHGAP44 TMEM266 GPC4 MGAT4C SDK1 PTGIS NRP2 F2RL2 CNKSR2 PYGM SLC4A3 PIK3AP1 MYT1L FOXA1 RGS6 CSMD3 L1CAM PTPN5 RIMKLA IGF1 GCNT1 DCX SFRP4 PGM5 KCNJ11 ABCC9 CHMP4C ELN RGPD5 TCF7 KIAA0408 CBLB SHE EEF1A2 EPHA5 GAL3ST1 EYS LMTK3 PKN3 ZNF648 DIO2 SCAMP5 ACTA2 SH2D2A SAMD12 HERC6 FKBP1B MYO1D NKAIN4 GCH1 NOVA1 CLSTN3 SNCA HTRA3 SLC5A7 ODAD3 XKR6 RNFT2 MARK1 KCNQ1 KCNC1 PRAP1 CDH7 SYNDIG1 ANGPTL1 ITIH4 HES7 CLCN4 CHSY3 PCSK2 CUX2 MYB MCOLN2 PARP15 HRK C17orf100 GALNT13 ATP1A2 EPCAM SLC22A31 MFSD2A RTP4 ADGRB1 MCF2L2 POU6F2 SCN4B CLDN1 MAPK8IP2 DEPDC1 SYT16 ENC1 AMBN ABLIM1 FABP7 CPEB3 TRPV1 ADGRL1 OAS2 IQGAP2 CASP12 DCT ALDH1A2 SLC4A10 CACNA1B SHANK3 DTNA MMD OXER1 ATP8A2 GMIP IGSF9B PNMA8A RUBCNL CILP2 CCDC110 ABCB1 PTPRC GOLGA7B SOX4 TLR3 PDZK1 SPRR1A HSPA12B AKR7L DMTN MYO3B INPPL1 ATP1B1 CCN2 JAKMIP1 LCNL1 KCNT1 GABRR1 CCDC92B XIRP1 IQSEC3 TMEM37 KNDC1 CHRDL1 TTC24 SEMA3B NCR3LG1 PNMA6A SYT11 GRIN2B LSM11 RASGRF1 LAMC3 GCK SNX10 CTNNA2 NUP210 HOOK1 TNR LCN1 RIMS2 AMPD3 ULBP2 PODXL TENT5C CYB561 HERC5 GRIP1 SULT1A1 ARC FZD10 SOX2 COL23A1 OTP NPPA SV2B PKIB SYN3 KCNN2 NRG3 LRRC4C CACNG7 FAM131C DOC2A KCNA4 CASS4 C1QL1 IFI44L PKD2L1 FREM2 MINAR1 TRIP13 CCNB2 EFCC1 TOGARAM2 GPR137C AMER3 PARM1 TAF4B PRUNE2 RAB11FIP4 PI15 IGFL2 VSTM2A CFAP263 CPNE9 ACKR4 COL15A1 TNFRSF1B RRM2 GRIA2 DRD1 ELAPOR2 HHATL GPM6A ZNF835 DNAH17 ADAM22 ADGRB3 FAM13C STRIP2 AK4 MYCL CCDC177 NEURL1 KCNH7 TNFRSF11A SLC6A1 OLFM1 GGTA1 SYT15 CXCL5 EPSTI1 ZIC1 RAP1GAP INPP5J SLC2A1 RHBDL3 MEOX2 XK SHD ACTL10 TRPA1 BPIFB4 FRS3 APOLD1 KIF5C VLDLR JAZF1 DLK1 GSDMA KCNF1 VANGL2 MDFI SRL RRAGD GPR6 PHYHIP EPHA8 SCN2A CELF5 GPRIN2 KCNJ8 EVPL ISLR2 ZCCHC12 TMEM229B POMGNT2 NFASC RAPSN SEMA4F KIF5A MARCHF11 DISP2 GPR83 LRFN1 GRM8 PPP2R2B PNLDC1 DLX5 SP6 CHAD GAD2 STMN4 ANO5 GRID1 CFAP100 MGAT3 KCNQ3 PLEKHG6 BMF SLC9A7 PDGFD ELAVL4 GPX3 SAMD14 SLC6A17 LOC107984890 TMT1B KLHL3 B4GALNT1 NRCAM LRRTM3 NMBR TMEM178B REPS2 TSPAN11 SAXO2 ACTA1 PENK TUBB2A PAPPA2 TUBB4A GNG13 JPH4 USP18 FBXO2 BHLHE23 BSND CADPS NACAD IGFBP6 XKR7 SYT4 SAMD11 ENPP3 THRB KSR2 HLF SLC1A4 CCDC184 PNMA2 RBP7 CXCL3 GABRB3 CDC20 ATOH8 CORO2B TRIM14 ID1 TRPM6 PDLIM3 HSD17B14
Column: mmc3.xlsx-Anp_day14_day7-The_list_of_differentially_expressed_genes_DEGs_identified_in_Anp_group_between_day_14_and_day_7
Caption: 14, with 2,773 genes up-regulated and 1,648 genes down-regulated at day 14 (Figures 4A–4C; **Table S2**)  Table S2: The list of differentially expressed genes, related to Figure 4

Paper: PMC10679656 (part 2 of 3)
